Paper: PMC8699846
Source: Rummagene, which extracts columns of genes from supplementary tables. Genes are given as human symbols even where the study used another organism, and not in the table's order.

Column: cells-10-03397.nxml--Cytokine
Caption: considering the serum Th2 cytokine levels in patients with alopecia areata is presented in **Table 2**  Summary of current literature considering the serum Th2 cytokine levels in patients with alopecia areataIL-4IL-5IL-6IL-9IL-10IL-13IL-17E (IL-25)IL-31IL-33
Genes (7): IL9, IL4, IL5, IL10, IL31, IL13, IL6
